Paper: PMC11074539
Source: Rummagene, which extracts columns of genes from supplementary tables. Genes are given as human symbols even where the study used another organism, and not in the table's order.

Column: x-09-x240346.nxml-Table_2-Atom
Genes (6): C2, C4A, C5, C7, C9, SUPT20H

Column: x-09-x240346.nxml-Table_2-Atom_1
Genes (7): C12orf57, C2, C3, C4A, C6, C7, PLAC8
